Gene lists read by software from the paper's tables and supplementary files (Rummagene). Names were converted to human gene symbols, whatever the organism studied; row order is not kept.

Genes (60): ACSF2, GSS, GLS2, ACSL3, ACO1, FANCD2, SAT1, HSPB1, CHAC1, IREB2, CD44, G6PD, PHKG2, PTGS2, PGD, GCLM, CS, ALOX12, NFE2L2, ATP5MC3, SLC1A5, GCLC, RPL8, ZEB1, MT1G, ALOX5, FADS2, ACSL4, GOT1, STEAP3, SQLE, FDFT1, ACACA, AKR1C1, NFS1, GPX4, CARS1, LPCAT3, HMOX1, TFRC, HMGCR, SLC7A11, ABCC1, NCOA4, NQO1, NOX1, KEAP1, CISD1, ALOX15, AIFM2, FTH1, PEBP1, CBS, TP53, AKR1C3, AKR1C2, EMC2, CRYAB, DPP4, HSBP1
Column: 12957_2022_2575_MOESM1_ESM.docx-1-Table_S2_The_60_ferroptosis-related_genes
Caption: RNA sequencing (RNA-seq) data and clinical information of patients with colon carcinoma (n = 46**1**)  Additional file 1: Table S1. Clinical characteristics of TCGA and GEO sets. N/A, not available; BMI, body mass index. Table S2. The 60 ferroptosis-related genes. Table S3. Correlations between PD-L1 and 49 ferroptosis-associated genes. Supplementary Fig. S1. Principal component analysis showed the distribution of samples in GEO and TCGA datasets. Supplementary Fig. S2. Differences in antitumor drug (sorafenib(a), dasatinib(b) and cytarabine(c)) sensitivity in ferroptosis subclasses of CRC patients. Supplementary Fig. S3. (A) Differences in the tumor mutation burden (TMB) in ferroptosis-associated subtypes in patients with colorectal carcinoma (CRC). (B) Differences in microsatellite instability (MSI) scores in ferroptosis-associated subtypes in patients with colorectal carcinoma (CRC)

Paper: PMC9004151
